Paper: PMC11882776 (part 9 of 14)
Source: Rummagene, which extracts columns of genes from supplementary tables. Genes are given as human symbols even where the study used another organism, and not in the table's order.

Column: 41598_2025_89760_MOESM4_ESM.xlsx-CD8_ISG_Teff-gene
Genes (904): PPP1R16B PTPN22 WNK1 EXOC2 IRF6 SPATS2L RBM33 SUB1 LSR LBH SOCS1 ISG15 JAG1 LIMD2 DGKA KIF13A DSC3 PPP1R13L PCF11 PRXL2A CERS6 SVIL PRR5 JUND TRIP10 SACK1H CELF2 CCNG2 IFIT5 TOX GIMAP2 EPPK1 EMP1 FAS ZAP70 DIAPH1 PSAP BCKDK NME1 CORO1A MTCL2 AFF1 PHF11 CTSW PRF1 OAS1 MCL1 AMBRA1 IFI16 KLF3 SLC15A3 TRIM25 IFIT1 TACSTD2 CST3 DST CCND2 IRF2 CNOT6L RUNX3 ST8SIA1 TNIP3 NEDD4L PTGFRN SEPTIN1 LYN PDXK PTPRS ANKRD44 SMARCA2 ABCA1 CD3E MIMS1 RBM38 IRF9 HERC6 RREB1 USP18 GZMA F2R TMEM176B RAC2 RUNX2 ICAM3 PDLIM7 EIF2AK2 PFAS ARHGAP9 SIT1 EGFR IFI44 PTPRK PTPRF LCP1 SLC44A1 EFNA1 MSN CDCP1 BLVRB ZNF516 ZYG11B NMI PAG1 ATP10A SLC16A3 RNF125 HSPA8 CD2 SCRN1 JAML DOCK8 BTG1 SLC25A37 PLEKHG3 YBX3 IL2RG STAT4 PGD S100A14 XAF1 SH3PXD2B LCP2 HCST MYO1G PER3 PLOD1 IDS ATF5 TRANK1 MBNL1 ADAR DTX3L CHST12 CLUH GZMH TBC1D1 ACSL5 HERPUD2 CCDC88A GSDMD ITGAX KLRC4 SLC29A1 NELL2 ADAM15 RAP2B UTRN PLEKHG5 NAPA CCR4 SUPT3H SAMD3 CDKN1B SPPL3 TESPA1 SRC NFATC3 TAPBP CHURC1 ERAP2 IFNG STIMATE RBCK1 CLN8 CDC42EP1 HSD17B4 CSF1 DYNLT1 LRBA GRAP2 CTNNA1 HCLS1 ATP2A3 PDE4B TSC22D4 MYO6 DDX6 SDC1 INF2 ENDOD1 ISG20 TMEM71 APOBEC3D MVB12B DUSP7 PKP1 ZCCHC2 ID1 SLC43A3 BTN3A1 NOTCH1 APOBEC3C TIMP2 GIMAP4 SH3PXD2A LGMN TNFAIP2 CXCR6 ELF3 HACD4 CDC42SE2 INAVA P4HA2 WLS CXCL16 DOK2 MYO1D PRDM1 CD6 ZNF101 THEMIS GATA3 PPM1K RESF1 ZFYVE28 CTTN ABCD2 EXT1 GNLY SLC38A5 ALS2CL MARCKS CD52 TRIM5 IFIT2 MX1 PITPNC1 KCNAB2 RTP4 CD48 DVL3 ARAP2 THBD IL32 NUB1 APOBEC3F IKZF3 NLRC5 LEPROTL1 NOTCH3 PIAS2 USP15 CD3D RTN4 TBC1D10C CENPW DNAJC21 ZNF385A PTPN7 RNF157 SOCS6 CNOT12 EHF EGLN1 SARDH CTBP2 TSPAN3 ARRDC5 TERF2IP PLEKHF1 LAD1 TMC8 PARP12 DENND2D CST7 DTHD1 SRGN ATP2B4 SYK LRP1 PTPRJ JAK1 FHIP2B TGFBI CXCR3 SETX STK17A DOCK9 SIRPG SYT11 HMGN3 DSP NLRP1 TAP2 PDCD4 CCSER2 PSME1 TXNDC5 TRIP6 SH2D2A FGD3 SLAMF7 BASP1 NFATC2 ST14 DUSP16 N4BP1 S100A2 NET1 EMP2 ARPIN TP63 GPR15 PARP15 ARHGEF10L P4HB GOLIM4 GNS WIPF1 IL10RA PKM S100A13 GZMB TRIM21 CD276 SLC7A5 MAL2 ANXA4 UBE2L6 H1-0 PRKCH CTTNBP2NL FLNB PIK3CD SPTSSA ATN1 L3MBTL3 BCL2L2 PLAAT4 TBC1D8 TMEM229B ITGB4 FYB1 CTLA4 ACADVL WHRN JUP RGS1 SPOCK2 LY9 CEP85L OCIAD2 PARP8 EPC1 TMSB4X CXCL13 CLDN1 HERC5 NRP1 CAPN2 EXOSC9 LYST STK4 TNFSF10 SERPING1 MYCBP2 RASAL3 ADAM9 APOL2 IL2RB PLCB3 ZBP1 TOB1 SFI1 CD99 ADM MIB2 PEA15 CD28 VEGFA DOCK5 HEXB ADIPOR1 SLC6A8 ARHGDIB EPSTI1 LCK SOX4 KMT2A NFIC GPR171 DEF6 RASSF5 GLUL MYOF DNAJA1 LAMP3 CTSZ LAMB3 RRBP1 SIDT1 HELB BICDL1 MCM4 ARHGEF1 LNPEP LGALS8 ASPH CD109 GM2A RNF149 NT5DC2 SP110 IFITM1 GSTP1 DDX60 GPSM3 FYN SGMS1 LTBR CLDN7 NPC2 SYNRG CD3G TNFRSF21 CYLD TRAFD1 ARHGEF3 LRRK1 SCML4 RNF213 SP140 CASP8 GSN PARP10 ETS2 B2M GBP4 MAP4K1 SLAMF6 TCF4 ERRFI1 PCED1B STK17B APOL6 SCPEP1 MAFB SASH3 CD70 APOBEC3G BRI3BP TSC22D3 GLIPR1 MMP14 BAIAP2 TNFAIP3 RIGI PTGES2 TRAK1 SLC7A1 SWAP70 MYO1E NEK7 PYHIN1 PSMB9 P2RY10 IFI44L TGFBR2 PTOV1 SGK1 CSNK1E TRAT1 SOD2 ICOS CD5 GIMAP7 TRIM29 GBP3 CD44 SKAP1 CDC42BPB CD151 GZMM NEK6 ORMDL3 FMNL2 SARAF NSMCE3 PXN TUBA4A TNFRSF1B MLLT3 SHTN1 NECTIN4 IL9R GPBP1 GBP1 TANK SREBF1 CLDND1 AOAH PSTPIP1 ALDH2 ZFP36L2 PML SAMSN1 PDE8A MICALL2 OGFR CHAF1A DDX60L SPN ARHGAP25 ERC1 TDRD7 MCOLN2 LPIN2 LAT GPR174 MGAT4B SYTL2 TRIO EHD4 PRKD2 CRIP1 RNF130 CASP4 COLGALT1 TIMM13 KRT6A FXYD3 EVI2B TAX1BP3 IQGAP2 CD200R1 BATF TMEM140 INPP5D SNX8 PTGER4 USP25 ITGAL NKG7 SUSD3 ITGB7 CUX1 SLA CD247 ST6GALNAC6 SYTL3 HSPA6 PTK2B NIBAN1 KLF4 PLXDC2 TRIM22 GBP2 ALOX5AP ATP1B1 ZC3H12D AFDN CHD2 CD24 NCOR2 DRAP1 XRN1 KIAA1217 SH2D1A SPINT2 NRBP2 GZMK RXRA HES1 TYROBP LAMA5 SLFN12L LGALS9 RABGAP1L ATF7IP LY6E GSTK1 FCHO2 BICD2 HSH2D EPHX1 TNS4 TANC2 S100A16 MYO15B RHOH EIF4E3 SLFN5 HSPB1 TC2N ZDHHC3 MAN1C1 PLAAT3 HAVCR2 IER3 AGAP2 MT2A BTN3A2 CD8A EVL UBL3 TBC1D2B CFLAR ZC3HAV1 NUP98 HAPSTR1 RIN2 GRN TUBA1C DDR1 CARD11 SLC2A1 ITM2A CLINT1 SMCHD1 RNF19A SELPLG TNFSF9 ACAP1 ELF1 RASGRP1 LAG3 OAS3 FSCN1 TTC39C IRF7 ITK NHSL3 FAT2 BCL11B SORBS3 CD96 KRT17 ZNFX1 ID2 GIMAP6 RGS12 IFI6 SBK1 PATL2 NIBAN2 ARL4C STAT1 CLEC7A CCDC88B IFIH1 CBLB NUPR1 DHRS3 SH3KBP1 GIMAP1 CYFIP2 FGD4 SELENOP FASLG COTL1 NT5C3A EPHA2 NAV1 ARID5A APP MX2 SFN STOM KRT19 GPRIN3 ZNRF1 AKR1A1 EMB RAI1 TBC1D9 BCL2 PRR5L FASN PGAP1 PLSCR1 DYRK2 RAB13 RSAD2 DSE NOTCH2 SH3TC1 RIPOR2 ARHGAP45 RTN3 TRIM14 ANXA6 PLAUR GAS6 PTPRC EGLN3 PI4K2B CD164 MYD88 KRT16 GTPBP1 PIM2 CD53 SHB SEPTIN9 PARP14 SEMA4D TBX21 STAT2 PLXNB1 AKNA SERPINB9 TPD52 OAS2 IFNGR2 NME2 CYFIP1 MLLT6 PTPN12 IFRD2 PLCXD2 SLC43A2 CDKN1A RUFY3 F11R FER TRIM38 KRT14 KCTD3 NLRC3 SREBF2 OPTN SAMD9 MAFG SLA2 CSAD BRD2 AKT1S1 ETNK1 KCNA3 EEIG1 ITGB5 UBA7 UBR2 RBM47 ABCA2 BAIAP2L1 EXOC6B PSMB8 ACVR1B DSG3 HNRNPLL EPS8L2 STX3 TENT5C PRKCQ KLRK1 IRF1 MKI67 CD47 PLXNB2 QSOX1 DHX58 EIF3B CNP GBP5 NDRG1 CORO1B LAX1 SLC38A1 APPL1 SUN2 CD37 SLF1 PPP2R5C ITGA1 ECE1 MPZL3 DUSP4 POLD2 IFI35 IMPA2 KYNU PDCD1 SDC4 MCM7 SHFL ADGRE5 TMEM50A FMNL1 TSPOAP1 NIT1 C16orf54 CYBB CTNND1 RAB27A NECTIN1 TNFSF14 CCR5 TRAF3IP3 AKAP13 ALOX5 SERINC2 CLEC2D GALM JADE2 BIN1 TMT1A PSD4 ENO1 MAPK13 PDE4D SMAD7 ATOSA IPCEF1 NECTIN2 DSC2 SYNE2 MUC1 KLF5 CD7 GPX4 ZFYVE21 SERINC1 MTUS1 CCDC141 ETS1 SAMHD1 DOCK11 FBXO7 CCDC50 DLG5 LPIN1 MBOAT7 ELK4 C6orf132 PIK3R1 GPC1 PERP ABCC5 UBE2E2 CD27 PTK2 MAP3K6 CD69 GIMAP5 ARID4B PSMB10 CYTIP PARP11 PLCG1 STK10 ARHGAP15 RELT CXCR4 PDE3B JAK3 TTN STAG2 PARP9 MOV10 CMPK2 CD9 DOCK1 SPATA13 ACTN1 SHISA5 TSR1 S1PR4 GNAQ ZBTB7B SP100 IRF4 GNG2 CCL5 NDST1 UBASH3A TAGAP KRT5 NRP2 CTSH ANXA2R PCGF5 CD40 PIK3IP1 HELZ2 FNBP1 OASL IFITM2 TUBB6 CELSR1 TPM2 IKZF1 CD38 IL13RA1 CORO1C TIGIT BST2 EOMES CCND3 ARHGAP30 TFCP2L1 GPR155 CKAP4 APEX1 LAP3 CLEC2B TNK2 TAP1 LSP1 CCDC88C CCL4 IFIT3 ZNRF2 SAMD9L

Column: 41598_2025_89760_MOESM4_ESM.xlsx-CD8_Texh-gene
Genes (1638): AGO2 KIF1B CDKN1B PRKCH NABP1 SCRN1 C1orf21 FAM234A PGRMC1 PPP1CA PRKAR1A NELL2 UCP2 PSME1 IFI27 RNF167 CHD3 TNFRSF18 GNL2 MLX SARDH THEMIS PKN1 EVI2A DDX24 LAT EVL MAFG FBXO44 WAS TGOLN2 S100A14 TOMM20 FNDC3B WDR45B BCL2L11 ASXL2 TTLL5 APP RGS1 DENND2D SEPTIN1 EFNA1 EPN1 HEBP1 CD3D ITGA6 CBLB QKI CCND3 ADCY7 KIFC2 CD82 PRDX2 CSF2RA MINK1 TNFRSF21 ALS2CL SOCS3 ANXA1 ICAM3 TTN NEMP1 PDE7A HES4 SLC20A2 PYHIN1 CTSH DSE MALT1 JUP UGCG DOCK7 RNF19B TNFSF14 DOCK8 PHC3 BCL9L PITPNC1 STX3 IFNGR2 IER3 ZFP36L2 ZBP1 KPNA2 CELSR1 ACP5 EHBP1L1 TTLL12 RABGAP1L DUSP16 PLA2G4B AGFG2 NECTIN2 RRBP1 CARM1 ITGA3 CD53 AKT1S1 SH3BGRL3 TSPYL2 CD4 ITGB5 SASH3 GLCCI1 TYROBP SERP1 KLF12 ASPH SIAH1 LPIN2 CD24 WDFY2 CSRNP1 TRIP6 GBP2 IRF9 RNF141 ADAM8 IMPDH2 ARF6 CFLAR CORO1A PTPRJ FTH1 GRAP2 RGS12 GNPTAB MKI67 SH3PXD2B TUBA4A PFDN2 GRN KAT2B TRA2B CTBP2 TBC1D8 FYB1 VEGFB SYT11 SKI DSC3 RGS3 RAB10 XAF1 SLFN12L RASGRP1 ZBTB4 CYBA RPRD1A GBP3 TAP1 PLEKHB2 DOCK5 PRKD2 GCA ALOX5 FASLG KLF5 GFOD1 RAC2 ITGA1 FTL SCML4 PLEKHG5 MAP3K6 OTUD3 CSNK1E PCNA CD276 TTF2 ATF5 CTDSP1 COL1A1 LRRC8A CCDC88C NRBP2 MAP2K2 CCNYL1 MYO19 TMC8 CD69 LRRK1 MIB2 AKNA ST3GAL1 CLINT1 RNF144B DPYSL2 OGFRL1 MAP3K8 CMTM3 NINJ1 NFIC CD48 RNF166 TXNRD1 AP2S1 PLCG1 IL21R LIMK2 ACSL1 UNC13D CPNE1 IL9R JAK3 CSTB P2RY11 SYNE2 PAK1 EXOC6B WHRN CD7 CLEC2D MT1X HK2 CELF2 MXRA7 TAGLN2 CXCL13 GTPBP3 KRT16 PATJ TSPYL1 TIMM13 VCAM1 TIGIT IFITM10 OTULIN AKAP5 ZDHHC3 ARL8B GGA2 EEA1 HS3ST3B1 PGGHG NAV1 SAMSN1 ZBTB25 PSMB10 RAPGEF1 SCPEP1 IFNG CAPZA2 MEGF6 HDGF NR4A1 PGD DAPK2 ETS2 CRTAM HELZ GYPC RASSF5 GPR68 RAB11FIP4 HCST CDC42BPB RFLNB LIMD2 ARF4 NET1 SIRPG CRIM1 CD109 IFITM3 SWAP70 HDAC7 RCN1 LRBA TESPA1 MAPRE2 JAK1 MAP4K1 NAGK MYO1G RAB7A MIMS1 TBCD ARHGAP45 STAT4 ADK TSPAN17 NANS APBB1IP TCERG1 IL6R GRINA LDLRAP1 VMP1 PAM SFN UBASH3B SEMA4B ITGAV RASSF3 EPHA2 IL27RA SLAMF1 TBL1XR1 FAM43A PRXL2A AK1 RHOF RAB27A ITGAX ALDH16A1 EHF PTPN7 ZMYM2 MARCKSL1 WNK1 SLC5A3 MARCHF5 KIF13B TANC2 P2RY10 CAPN1 SEPTIN9 SGMS1 IGFBP4 TMEM63B RHCG APOL6 AUH CDC14A GALM MFSD6 RUNX3 TTC39C TPD52 SSRP1 SRPRA TACC1 H4C3 APOBEC3C PLA2G6 NRP2 MAN1C1 SHISA5 ITGB2 TIMELESS TMC6 RNF213 RAP1GAP2 ORMDL3 ZNF101 RMND5B ACTN4 EPSTI1 SPINT2 ADAM19 C16orf54 PLBD2 CD200R1 ACAP1 DUSP3 IL1RN WSB1 IFRD2 CCDC50 ADRB2 FGD3 NAB1 CHMP2B CYLD MYO1F HUWE1 ZNF683 INPP4A EXT1 UBE2V1 PRKCD DENND5A PTK2B HSPG2 EEF1B2 LEPROTL1 LDLRAD4 HABP4 THBD SCAMP2 AQP3 ZYX PDE8A UBR2 PPIA SELL EEF1G CYBB NCKAP1L SLC38A1 SIPA1 KCTD3 CCDC141 CDH1 GZMM CST7 TATDN2 TXNIP PDLIM7 KLF4 DYRK2 MYLIP ITSN2 PSMB9 SATB1 MAPK13 LASP1 SOD2 ISG20 APPL1 CORO1C RAB1B ADPRS ARHGAP30 WIPF1 CEMIP2 TYMS ADAM15 SDC1 SACK1H MAPK7 KMT2E EHD4 GLA ZNF385A TNFAIP2 TNS4 LBH CDK2AP1 KDM5D CNOT6L SELENOP C1QC CYTH2 CD151 SPTBN1 GSN CTSB LYN IL20RB CENPW CD6 DGKA TNFSF13 ACSL3 SERPINB6 ACADVL GRK3 CEBPD RUFY3 PTK2 CCNG2 DAAM1 PPP1R13L NDRG1 CCDC9 BATF GAK SLAMF6 TYK2 PIK3CD SEC31B DPH2 PHC2 CD3E FOSB SOCS6 BAZ2B SETX IL2RB RREB1 KRT13 KIAA0513 KRT8 PSAP RFTN1 GAA CLUH PRCP PDK1 KIAA1217 ORAI1 MFSD1 TRIM29 CD68 H1-0 PXN FKBP5 MPHOSPH9 LAP3 FAM107B PTTG1IP ENG SGK3 TUBB6 ETV1 TNFRSF10B CYTIP DDX17 ARL4C SDCBP MAT2A TRAF5 KMT2D DTHD1 FAM53B FUT8 DENND11 PLK3 CSAD APLP2 ID3 PAG1 MBOAT1 ATXN1 MTUS1 GADD45A SYK SP140 LMNA NCKIPSD SH2D3C PPP1R16B JUNB ZNF516 SCD FANCA CA2 TSC22D4 CTNNBIP1 NAPRT DOCK10 OPTN MPZL1 HSD17B4 TNS3 RARA ST8SIA1 AACS UQCRC1 GIMAP6 KLF16 ABL2 SOCS1 MCM7 SHTN1 PFKFB3 RHOQ SH3KBP1 MYOF ADORA2A SLC25A37 PRDX1 DAPK3 CSGALNACT1 TRAF4 SIT1 SLCO3A1 VAMP2 PBX4 APOBEC3F CARD11 EGLN3 ERRFI1 LIX1L ADGRE5 TAF7 CDC42SE2 TUFT1 IFI30 CTSD CTSL IFNGR1 CTNNA1 SERINC5 BTN3A2 RAC1 MYBBP1A ARAP2 UBXN4 FCHO2 VAPA CERS6 SORBS3 ANKS1A NDFIP2 PRF1 TIMM44 NPDC1 TSC22D2 EEF2 KRT5 MLLT6 FMNL2 ZNF706 CTPS1 RRP1 OXNAD1 PIK3CG SEL1L3 BICD2 SIL1 NOTCH1 KRT19 PTPRC ZNF831 KLF13 DOT1L CNOT12 ADAM9 ALDH2 ESYT1 EMP2 PTGFRN IL1RAP SHB SPTAN1 CD2AP IER2 PTGER4 MSI2 DBI MIER1 LAMP2 KNTC1 ALCAM NAP1L4 PLXDC2 DHRS7 CD83 BTG1 TUBB MDFIC SUSD3 CYC1 ADCY3 LYST IL16 OSER1 RUNX2 STK38L IL18BP ZBTB7B SUN2 GM2A CRACR2A ABCC5 NAMPT SERPINB5 RAPGEF6 CLEC7A YWHAG FAM162A KRT15 PIP5K1A PTMS BIRC6 STK4 TIMP2 PDCD4 TMEM140 STAT5B CIITA DHCR24 VAT1 SLC16A1 SUN1 CPEB4 LDAF1 AKAP13 RTN3 LAIR1 GNAQ BAIAP2L1 MICAL1 RTN4 NOP16 ARHGEF10L PISD NRP1 LTBR NHERF1 ARHGAP9 NECTIN4 EIF4E3 SLC25A39 MSRA NLRC5 BIN2 KLRD1 UBE2E2 KDM3A NUSAP1 CDKN2A LYZ CCL4 CUX1 SCO2 MFSD12 STK17B CCDC69 RCOR1 PCSK7 BCL2L2 SLC6A8 MDK PICK1 BZW2 UBXN6 SH2D1A RBL2 TAPBP TPM2 PELO ATP1A1 PDCD1 STAT6 CTSW MTCL2 CYFIP1 HS6ST1 LAPTM4B EVI2B NBEAL2 LCP1 ATP2B1 EMB ALOX5AP PRDM1 CD37 KANSL1 STK39 PLOD1 RHOB ETV3 IQGAP1 TXNDC5 DGKZ PLEKHG3 PLEK PPP4R1 GPNMB CD96 REPIN1 NAT9 ZBTB38 ICAM1 RNMT CEP85L HDGFL3 COL7A1 COMMD7 CD3G MED15 SSH1 KLRC4 ITGAL PPP1CB PHLDA1 CSNK1A1 MAPK6 TMSB4X DUSP4 MARCKS CCR5 VDAC2 NCOR2 MGST3 SLC7A1 SEH1L SMARCA2 SPINT1 ID1 SYTL1 UBASH3A SLC12A7 DVL1 SEMA4D TBC1D9 VAV1 PLXNA1 SDC4 PPM1M CASP8 INF2 ENO1 TSPOAP1 KLF2 S100A16 STX7 ZNF655 HNRNPLL FCHO1 GATA3 RNH1 SPATS2L CLEC2B CXCL16 BCOR ERO1A APOBR IFITM2 PPP1R12A FXYD3 VASH1 EIF4EBP1 TMX4 PER3 PIK3R5 TRAK1 INTS6L FOSL2 BCL2 VAMP1 DVL3 HES1 DNAJB4 SLC6A6 YOD1 PRKACB PLAU PARP10 MCOLN1 LUC7L2 TMEM176B TNFRSF9 DAPP1 MXD4 LPGAT1 JAG1 DUSP7 LANCL1 MICALL2 GZMB TSPAN3 SPI1 SPP1 EGR1 BPTF SMS SYNE3 SLC43A2 ST14 ARHGEF3 SNX8 DEF6 PLCB2 TSPAN14 PRDX4 HMGB2 ITM2C LAMA5 FGD4 SYTL2 GNGT2 GCLC CLN8 WARS1 UCK2 MACROH2A1 ETS1 NPEPPS SIGIRR FYN MLLT1 CTDSP2 SLC38A7 ETV6 TES ADI1 RBPJ SLF1 IL10RA PRKCQ GNB4 REL CLIC4 TRERF1 CCL3 TBC1D1 ZC3HAV1 PTPRS KRT14 PLD2 PACS1 FAT2 COLGALT1 SLC29A1 NEDD4L OBSCN UPP1 PKP1 SLA2 MAN2A2 CHST12 MYH9 CST3 DSG3 PTPRF METRNL PLD3 GMIP RAB8B ATG3 ZBTB18 FGD2 HMOX2 CEBPG CD2BP2 TEX2 CEBPB KCTD12 FAM193B IFRD1 BRI3 SERINC2 BMP2K GMFG RBM33 TMSB10 PRR5L NBL1 TUBB4B KMT2A ARHGEF1 SP110 PIK3IP1 COTL1 PTPRK TRIM8 SRGAP3 ICOS HMGCS1 ZNF800 SQSTM1 RIOX2 AEN BCL11B RCSD1 SPATA13 TCF4 HDHD5 GIMAP4 ITGB7 HSPB1 QTRT1 CD9 KLRK1 EIF4A3 ITPKB NIBAN1 AKAP11 LPIN1 ABCA1 ROCK1 G3BP2 MYC DUSP1 DOK2 LAG3 MICAL3 YBX3 WDR26 ADIPOR1 MTHFD1L LIMK1 MAFF FCGRT GIPC1 PERP CCND2 LSP1 DOCK11 LGALS3BP HELLS TACC3 ARPIN RASA2 PUS7 FASN H3-3A ANXA4 SORL1 NCK1 SH3BP5 CNN3 CTLA4 SAT1 MYO1C P2RX5 TACSTD2 LGMN NIN LNPEP RASAL3 LMNB2 DSC2 TMBIM1 GPR25 TFG DNMT3A ZAP70 OAZ2 HSPA8 TLN1 STMN1 TAB2 ENOSF1 PIM3 RALGDS TP63 ARHGAP35 OAS2 CDKN2B TAP2 NEK6 DHRS3 SBF1 MAN2B1 IRF8 TP53I13 NEDD9 SH3PXD2A NFKBIL1 PFN1 IL32 P4HA1 JAML USP20 CDKN1A IVNS1ABP PLCXD2 PCNX1 ZBTB1 RESF1 IER5 CYFIP2 ZNF532 CREG1 CCSER2 PCED1B KRT17 IGFLR1 TNIP3 RFX7 SKAP2 ATF3 BLVRB CORO1B PARVG GALNT1 CCL5 GNS MS4A6A IL13RA1 PPP6R1 GAS6 EEF2K MACF1 PPP6R2 SREBF1 CTSS CDCP1 OGA MCUB ECH1 FOXO3 CSK BICDL1 FAT1 SURF4 CCDC88A CXCR3 SLC2A4RG ENY2 CLSTN3 ATP6V1A IKZF1 GNL3 TRIR CHAF1A SLC44A1 MXD1 PLEKHA2 NT5DC2 CCDC88B SPTSSA TBC1D9B SIRAL2 MIF BIN1 HELZ2 IRF4 S100A13 STX16 IPCEF1 GTPBP2 MGAT2 ANXA2 LRCH4 RNF4 ZNRF1 PLXNB2 BTN3A1 SYNRG DLG5 SLC39A1 APOE BTN3A3 PPP1R21 RAPGEF2 LAYN FUCA1 ZBTB7A C1QA NLRC3 BAG1 CALM3 TRAF3IP3 RABAC1 SH2B3 CARMIL2 TRIM44 VPS13C CD55 SGK1 ABI3 LPXN ABCA2 NHSL3 DNM2 SPARC CEP170B ST8SIA4 CHMP4B INPP5D ALG3 NFKBIE ODR4 ASAH1 SOX4 KYNU GRWD1 ZEB2 NDST1 VAC14 AGAP2 CTNND1 IL2RG SERPINB13 LAX1 S100A9 LSR NFATC3 LTA4H DOCK1 GPX4 MRC2 TFCP2L1 GPRIN3 WASF2 MID1IP1 ADGRG5 ELL2 INCENP EGFR TPD52L2 DST SRC TMEM184B LRRFIP2 RAB31 RALB TGFBI RHOH LRRC8C EPS8L2 PPFIBP1 CRTAP MPHOSPH8 CLNK SH3TC1 CTSZ OASL GLUL NOTCH3 IMPA2 HERPUD2 RYBP EIF4A1 YWHAE PLAUR SCARB2 FAM78A S100A2 TOX GAB3 ADAR MAL2 ADGRG1 ST6GALNAC6 RAB3GAP1 ANKRD37 SNX20 GZMA CSF2RB TNFRSF1B APOBEC3D ANKRD13D CABIN1 PIK3CB CENPP MCUR1 GPSM3 PLAAT4 ZFYVE28 RNF44 RFFL MAST3 CD226 CD2 GFI1 EID1 NCOR1 NME2 ITK FBRS PLXND1 NFKBIZ CD84 S100A10 RBCK1 SMCHD1 CD70 PLIN3 BCKDK LCP2 DENND1C CALHM2 C6orf132 KLF3 RERE CAPG IL12RB1 RAB12 SH3BP1 FMNL1 MYDGF TRIO HRAS FCER1G ZNF768 SVIL NKG7 ZNF644 SELPLG CD247 LAMB3 CSTA P4HA2 S1PR4 PABPC4 ITGA5 MXI1 RIN3 RNF130 MOB3A HSH2D ARHGAP4 NRIP1 GSDMB KIAA1671 GZMH HSPA6 DSP GOLIM4 BID TRAT1 LRP1 GSTK1 NFKBIA GRK2 PITPNM1 SNRNP200 PCNX2 RNF19A PTPN22 SEMA4C CASZ1 SLFN5 PHYKPL ACTN1 KLF11 FLNB NFATC2 CD14 PSD4 LY6E PEA15 PTPRA DSTN PLXNB1 MGST2 SMAD7 STK17A DDX39A CYB5R1 PLCB3 IRF2BP2 EMP1 EOMES PTPN4 CD5 RNPEP HERC3 TBC1D2B ELF3 ARHGDIB PREX1 ACSL5 PKM MAFB MCM5 ULK1 NUP210 MMP14 CTTNBP2NL LZTS2 CISH CKS1B VEGFA PPP1R15A MYO15B GNLY LGALS9 EPAS1 CKLF KDM6B TAX1BP3 NOTCH2 C1QB ATP8B2 FOS GCNT1 HEXB ECI1 CHMP1B IMMP2L MYO6 AAK1 CAST GPR183 S100A11 CD8A NIBAN2 ARHGEF6 DDX6 GBE1 FBXW4 CD99 SNTB2 ITGB4 SAMD9L RNPEPL1 MCM3 MVB12B SFXN1 RXRA IKZF3 ST3GAL5 PAXX ECHDC2 CIMAP1B ANO9 RRP12 UBE4A CYTH4 ATP2B4 ADM BAIAP2 KIF21B GADD45B CLASRP NAA20 EPPK1 PIAS2 EIF3B MED13L PDE3B AP1B1 RIN2 AMPD3 TRAF1 ATP11B NCOA7 ADD1 PTPN12 RRM1 SLC7A5 PLEKHF1 IRF6 KAZN ZFP36 PIK3R2 SLC9A7 PDXK DDX5 LPAR2 RELT KIAA0930 KCTD17 SERPING1 SLC43A3 AGRN SERTAD2 BRI3BP TIMP1 MCM4 APOL1 CDK9 SLC16A3 LDLR IRF3 PPT1 SAMD9 FER ATP6V1B2 F2R BST2 MCM2 ATP2A3 GPR171 CHST11 PLCXD1 KIF1C PLCG2 SLC75A1 MSN ATP8A1 PSTPIP1 KIF13A LFNG MICAL2 GSTP1 ACP2 TSR1 PDLIM5 ITPR1 NFE2L2 RAB1A BNIP3L RAP2B SELENON KCNAB2 TTC13 MAP3K13 RDH13 BASP1 DDR1 MYO1D AFDN FLOT1 THEMIS2 TMEM63A RBM47 CYB561A3 FCHSD2 TRIP10 MUC1 SP100 NLRP1 ECI2 LGALS3 RASA1 LAPTM4A CXCR6 DOCK2 ZNF83 PIP4K2A CLDN7 B2M GNA15 FNBP1 SNAP47 CD40 ANKRD44 SLC15A3 TMT1A SKAP1 CRIP1 S100PBP TGFBR2 RNF125 RIOK3 HOMER3 ATP1B3 RAB13 GZMK SEMA3F PER1 STK10 ATP6V0B SAMD3 ERC1 PPP2R3B DIAPH1 ARL6IP5 SARAF GBP5 ITPKC TSEN54 ANXA6 CLDN1 APOBEC3G SLC44A2 CYBC1 UNC93B1 NUPR1 GPCPD1 DUSP2 STIM1 SLC2A1 FEM1C TMEM50A ITM2A IL7R QSER1 CD38 KRT6A SRGN ID2 TAGAP UBE2J1 REC8 TCF19 CORO7 BCL6 CCNI FERMT3 EIF4EBP2 CDC42EP1 AOAH CKAP4 CSF1 MYO9B SLA DIPK2A NECTIN1 MAFK PPP1R18 OGT HCLS1 NCAPG2 LAD1 ITGA4 ENTPD1 GPC1 INAVA TRIB2 SH2D2A NDUFB5 CAPZB TRIM22 MBNL1 CD52 CMIP ARHGAP15 SNX2 F11R TUBA1C GPR174 RASSF1 HEBP2 IRS2 TERF2IP LCK MSL2 AKR1A1 HAVCR2 EPHX1 TBX21 ACOT9 SFMBT2 MCOLN2 CNTRL YPEL2 FABP5 ZNF217 TRPV2 CD27 SPOCK2 ATF7IP CDYL2 PARP15 S100A4 ZYG11B ATP1B1 STING1 SPN FKBP11 MAP4K4 LY9 WLS LIG1 PTPN6 GNG2 KDM1A PFAS MROH1 NPC2 IPPK SYTL3 FSCN1 PARP8 IDS FANCI SEMA7A PALM2AKAP2 ARID5A SH3YL1 FCHSD1 CTTN TBC1D10C MAN1A1 RIPOR1 GIMAP2 CNN2 GIMAP7 EEIG2 PPARD SUSD6 PDE4D TYMP RAB34 NCKAP1 PSMB8
